Gene lists read by software from the paper's tables and supplementary files (Rummagene). Names were converted to human gene symbols, whatever the organism studied; row order is not kept.

Genes (15): CYP11A1 STAR LHCGR INSL3 BMPR1B BAX HSD11B1 SOX9 SMAD4 SCARB1 HSD17B3 BMPR1A SIRT1 HSD3B1 BMPR2
Column: 41419_2022_5471_MOESM2_ESM.docx-4-Antibody
Caption: previous arrays of SLCs, FLCs, ILCs, ALCs, and BMSCs [15]. As shown in Fig. **S1**  Supplementary Materials-1

Paper: PMC9748027
